Paper: PMC7173926
Source: Rummagene, which extracts columns of genes from supplementary tables. Genes are given as human symbols even where the study used another organism, and not in the table's order.

Column: pone.0231594.s004.docx-0-S3_Table_Metastasis_PAN-ECM_DEGs_241; pone.0231594.s004.docx-0-S3_Table_Metastasis_PAN-ECM_DEGs_241_1
Caption: vs. early, respectively. In those tumorigeneses- and metastasis-associated DEGs, 831 (S2 Table) and 241 (**S3 Table**)  Metastasis PAN-ECM DEGs (241).(DOCX)  Click here for additional data file
Genes (241): ADAM18, ADAM28, ADAM33, ADAMTS1, ADAMTS16, ADAMTS19, ADAMTS3, ADAMTS6, ADAMTS8, ADAMTS9, ADAMTSL2, ADAMTSL3, ADAMTSL4, AGTR1, AMELX, ANGPT4, ANGPTL3, ANGPTL7, ATP1A3, AZU1, B3GAT2, BMP3, BMP7, BMPR1B, C1QL1, C1QL2, C1QL4, C1QTNF8, C1QTNF9B, CADM3, CAMK2N2, CASR, CCL11, CCL24, CCL7, CDH17, CDH6, CDH9, CELA3A, CELA3B, CHRD, CHSY3, CLC, CLEC3B, CNTN2, COL10A1, COL11A1, COL11A2, COL19A1, COL20A1, COL22A1, COL23A1, COL24A1, COL26A1, COL28A1, COL4A3, COL4A4, COL6A3, COL6A5, COL6A6, COL8A1, COL8A2, COL9A1, COLGALT2, COMP, CPAMD8, CRHBP, CRIPTO, CRLF1, CSH2, CST1, CST4, CTSV, DCSTAMP, DMBT1, DNM3, DPT, EGFL6, ELANE, ELFN2, ELN, ELSPBP1, ERBB2, ERBB4, EREG, ESR1, EYS, F2, FAM20A, FAP, FBLN1, FBN3, FGF11, FGF12, FGF14, FGF22, FGFR4, FLG, FLG2, FLRT3, FN1, FREM1, FSTL3, FZD9, GAD1, GAL3ST3, GAP43, GDF3, GDF5, GDF6, GPC3, GPC5, GREM1, HGF, HHIP, HMSD, HPSE, HRNR, IAPP, IFNB1, IFNE, IGF1, IGF2, IGFALS, IGFBP1, IGSF10, IHH, IL11, IL13, IL19, IL2, IL5, IL6, IMPG1, IMPG2, INHBC, INHBE, ISM2, ITGB3, ITGB6, ITIH2, ITLN1, JPH3, KCP, KNG1, L1CAM, LAMA2, LGALS14, LGI2, LIF, LIPC, LMAN1L, LOXL4, LRRTM4, MAG, MASP1, MATN1, MATN2, MATN4, MEGF10, MMP1, MMP10, MMP13, MMP26, MPO, MUC13, MUC5AC, MUC5B, MUC6, NCAM1, NDP, NDST3, NELL2, NRG3, NTF3, NTF4, NTN3, NTNG1, NYX, OGN, OVGP1, PAPLN, PCOLCE2, PF4V1, PGF, PLA2G10, PLG, POSTN, PRB4, PRG2, PRL, PRSS1, PRSS3, PXDN, PZP, REG3A, RELN, RSPO4, S100A3, S100A5, S100A7, SCG2, SEMA3E, SEMA6D, SERPINA11, SERPINA3, SERPINA5, SERPINA6, SERPIND1, SFRP4, SFTPA1, SFTPB, SLIT1, SRPX, SST, SYT1, TGM1, THBS2, THPO, TLL1, TMEFF2, TMPRSS15, TNF, TNFAIP6, TNFSF10, TNFSF14, TNFSF8, TPH1, TPO, TSPEAR, VCAN, VWA2, VWA3A, VWA3B, VWC2L, WFIKKN2, WIF1, WNT10A, WNT3, WNT7A, ZPLD1
